Paper: PMC9622541
Source: Rummagene, which extracts columns of genes from supplementary tables. Genes are given as human symbols even where the study used another organism, and not in the table's order.

Column: 12015_2022_10420_MOESM1_ESM.docx-0-Primer_name
Caption: the delta-delta Ct method. The primers used for gene amplification are shown in Table **S1**  (DOCX 30.2 kb)
Genes (6): ELF3 ITM2A PPIA SNAI1 CDH2 CDH1

Column: 12015_2022_10420_MOESM1_ESM.docx-1-Gene_symbol
Caption: the delta-delta Ct method. The primers used for gene amplification are shown in Table **S1**  (DOCX 30.2 kb)
Genes (54): FOXG1 CIMAP3 HOXC9 ETV2 LDB1 GDF11 COL5A2 PSEN1 SMAD6 BHLHE41 FOXH1 DPPA4 APELA TBXT MIB1 EMX2 MESP1 C3 ROBO1 HOXA3 TMEM107 IFT52 WNT1 YAP1 CHSY1 KLF4 AMER2 ITGB5 DCANP1 DUSP5 NEUROG1 PALB2 PAX1 HEY1 HOXB5 WNT8B GSC DMRTA2 LRP6 NOTO RPS6KA6 SMAD3 TSPY3 SMAD4 MYC ACVR1 ARC INHBA HMGA2 SUFU NOG FGF8 CER1 SFRP1

Column: 12015_2022_10420_MOESM1_ESM.docx-1-Gene_symbol_1
Caption: the delta-delta Ct method. The primers used for gene amplification are shown in Table **S1**  (DOCX 30.2 kb)
Genes (54): LEF1 MLLT3 HEY2 TCF15 WNT11 SCX TP53 ARL13B ELOVL6 HOXA4 FOXH1 TSPY4 NKD1 FGFR2 BMPR1A GDNF NR2F2 PITX2 DNAAF1 ACVR2A LDB1 NOTCH1 EOMES IRX3 CDON TASOR ROBO2 KIF16B BMI1 DDIT3 HNF1B GSX2 PAX2 COL6A1 EXOC4 NANOG NF2 MAFB CITED2 EN1 IFT57 SMARCD3 PTCH1 SFRP2 MIXL1 HOXB6 SMO GDF11 TCAP WT1 ARC ZFP36L1 HOXD10 SMAD4

Column: 12015_2022_10420_MOESM1_ESM.docx-1-Gene_symbol_2
Caption: the delta-delta Ct method. The primers used for gene amplification are shown in Table **S1**  (DOCX 30.2 kb)
Genes (57): FGF2 HOXD11 BMP2 PAX8 SECTM1 NKX2-1 LAMA3 FKBP8 SHH MIXL1 TP63 ITGA2 AMH SMO EPB41L5 ACVR2B MMP14 NRARP FOXJ1 WNT2 MNS1 SOX17 ASCL1 NR2E1 GLI1 HOXC11 PKD1L1 SNAI1 TEAD2 MDFI GJA1 TBC1D32 LEF1 COBL COL7A1 EDA2R TSPY8 HOXB7 LFNG DPCD HOXA5 RARG HELT EXT1 CRB2 BMP4 ROR2 ZFPM2 XRCC2 INTU HEYL DKK1 POFUT2 TCF15 EP300 ONECUT1 CDX1

Column: 12015_2022_10420_MOESM1_ESM.docx-1-Gene_symbol_3
Caption: the delta-delta Ct method. The primers used for gene amplification are shown in Table **S1**  (DOCX 30.2 kb)
Genes (53): SIX1 GDF3 EXT2 APELA LHX1 PLD6 MMP15 CRB2 EPB41L5 TRA2B CTDNEP1 SOX2 SRF TWSG1 SMURF1 DLL1 YY1 FOXA1 POU5F1 RBPJ WNT2B BMPR1A HOXA6 TBR1 HHEX SNAI1 MED12 ATM DSCAML1 SETD2 HSBP1 LAMB1 COL8A1 EXT1 ACVRL1 PBX1 NKX2-2 IRX1 NRP2 HOXB8 FOXN4 CDX2 HOXD13 PAF1 POGLUT1 HAND1 HES1 ITGA3 TCTN1 BMP4 TIE1 GLI2 MSGN1

Column: 12015_2022_10420_MOESM1_ESM.docx-1-Gene_symbol_4
Caption: the delta-delta Ct method. The primers used for gene amplification are shown in Table **S1**  (DOCX 30.2 kb)
Genes (57): HHIP HES2 CTNNB1 LHX3 DLL3 CDX4 SOX7 LAMB3 SOSTDC1 TXNRD1 NF2 TLX2 CRKL TSHZ1 GJA1 PRDM14 BPTF PLXNA2 CRIPTO SCMH1 FGF8 ZBTB16 SIX2 BMP4 FZD7 IRX2 NTF4 TAL1 MMP2 ATP6AP2 HCK PAX9 MESD GLI3 HOXA7 EYA2 EXT1 ADGRG1 DVL2 HOXB9 FOXA2 STX2 DAND5 RELN INHBA FRS2 POU4F1 NKX3-1 PBX2 WNT3 HOXD3 MEF2C ITGA8 TBX1 BMPR1A MSX1 SFRP2

Column: 12015_2022_10420_MOESM1_ESM.docx-1-Gene_symbol_5
Caption: the delta-delta Ct method. The primers used for gene amplification are shown in Table **S1**  (DOCX 30.2 kb)
Genes (57): VEGFA BMP7 DLL4 HOXD4 BMPR1B FUZ OSR1 SEMA3A TBX18 HSPA4 CTR9 FGF8 GRHL3 PPP2CA MEGF8 HES3 NLE1 MESP1 CRIPTO3 LAMC1 HES7 FN1 SFRP2 RFX4 SIX3 NODAL DYNC2H1 GORAB MTF2 ITGB1 TULP3 HOXC10 TBX1 CELSR2 AURKA WNT3A DKK1 SOX1 ITGA4 HIPK1 PELO FBXL15 ZIC3 FOXB1 HOXA9 VAX2 LMX1B MMP8 AHI1 SSBP3 PBX3 CDC73 SHH TP63 CTNNBIP1 IRX3 POFUT1

Column: 12015_2022_10420_MOESM1_ESM.docx-1-Gene_symbol_6
Caption: the delta-delta Ct method. The primers used for gene amplification are shown in Table **S1**  (DOCX 30.2 kb)
Genes (53): RING1 PCDH8 BMPR2 AXIN2 HOXC13 NOG MYF5 ITGA6 VPS52 POGLUT1 SEMA3C LEO1 MMP9 GPC3 MEOX1 MESP2 WNT11 AIDA HES4 CXXC4 FGFR2 FOXC1 PRKACA HMGA2 POU5F1 DKK1 ISL1 WNT5A TBX20 CER1 TBX19 OTX1 GATA4 HOXD8 BMPR1A ITGA5 KLF4 LRP2 DLL3 FZD5 VAX2 TRIM15 FEZF1 NODAL COL11A1 SKI TDRD5 ITGB3 SIX2 HOXB1 SOX17 DLX1 HIPK2

Column: 12015_2022_10420_MOESM1_ESM.docx-1-Gene_symbol_7
Caption: the delta-delta Ct method. The primers used for gene amplification are shown in Table **S1**  (DOCX 30.2 kb)
Genes (54): GATA4 HES5 ZBTB17 HOXA11 GPR161 NUP133 PRKAR1A HOXD9 BMPR2 CYP26B1 SOX2 FEZF2 TSPY1 MYF6 LHX1 HOXB2 EOMES MEST LRP4 COL12A1 GATA6 ITGAM SEMA3F WDR19 SP8 DUSP1 NANOG PRKACA HOXA10 KLF5 FOXC1 TBX20 ALDH1A2 BPTF SMAD1 CFC1 RTF1 BARX1 WNT7A RIPPLY1 FOXC2 ITGB4 WNT3 SMAD2 EDN1 HOXC4 ITGA7 MEOX2 TGFBR1 OTX2 NOG PCGF2 DLX2 VTN

Column: 12015_2022_10420_MOESM1_ESM.docx-1-Gene_symbol_8
Caption: the delta-delta Ct method. The primers used for gene amplification are shown in Table **S1**  (DOCX 30.2 kb)
Genes (54): BTG2 HES6 ALX4 MESP1 JAK2 RIPPLY2 HOXA11 BASP1 WNT3A GREM1 GDF3 NBL1 SMAD3 GATA5 SENP2 WNT7B OVOL2 PRKACB SPRY1 KAT2A FOXD1 CRIPTO SMAD2 DUSP2 ITGAV SETD2 PUS7 MACROH2A1 CFC1B EGR2 LIN28A BMX PCSK5 LRP5 EPB41L5 IKZF1 ZFP36L1 CYP26C1 IFT140 HOXB3 OSR1 FOXC2 TSPY10 TIFAB NOTCH1 DMRT2 FGF1 TBX3 ZBTB7B COL4A2 NKX2-1 HOXC5 WDR77 KRT6B

Column: 12015_2022_10420_MOESM1_ESM.docx-1-Gene_symbol_9
Caption: the delta-delta Ct method. The primers used for gene amplification are shown in Table **S1**  (DOCX 30.2 kb)
Genes (52): TMED2 ZBTB7B HES7 HOXC6 WNT5A KDM2B NEUROD1 C1QA KDM6B PGAP1 GBX2 RNF2 CHRD LIN28A MACROH2A1 CRIPTO OVOL1 DMRT3 COL4A2 MESP2 ITGAV SRF PRKDC GDF3 BTK WNT8A AR HOXB4 SETDB2 TBX6 PALB2 DBX1 KRT6B GRSF1 FGF10 SMAD4 WLS SETD2 NOTCH2 ZFP36L1 IFT172 NKX2-1 FOXF1 RPL38 SMAD3 EMX1 IKZF3 BHLHE40 TSPY2 EPHA2 DUSP2 HOXA2

Column: 12015_2022_10420_MOESM1_ESM.docx-1-Gene_symbol_10
Caption: the delta-delta Ct method. The primers used for gene amplification are shown in Table **S1**  (DOCX 30.2 kb)
Genes (50): WNT8A TMED2 GBX2 GRSF1 FOXF1 NOTCH2 PRKDC DMRT3 SMAD2 IKZF3 HOXB4 EPHA2 C1QA SRF RNF2 ITGB2 KDM6B KDM2B PGAP1 CHRD OVOL1 HES7 HOXC6 MYBL2 PALB2 IFT172 ZIC3 AR DUSP4 HDAC1 WNT5A TBX6 MESP2 WLS NEUROD1 EMX1 NODAL BTK BHLHE40 SETDB2 HOXA2 LHX1 SMAD3 COL5A1 SMAD4 TSPY2 MED12 RPL38 DBX1 FGF10
